Paper: PMC12115230
Gene lists read by software from the paper's tables and supplementary files (Rummagene). Names were converted to human gene symbols, whatever the organism studied; row order is not kept.

Column: sensors-25-02995.nxml-Table_2-Point_ID
Genes (5): NANOGP8 APP SCN8A SCN11A SCN10A
